Source: Rummagene, which extracts columns of genes from supplementary tables. Genes are given as human symbols even where the study used another organism, and not in the table's order.

Genes (8): C9orf72, COQ2, GBA1, LRRK2, MAPT, NOTCH2NLC, RFC1, SNCA
Column: 12967_2023_Article_3905.nxml--Gene

Paper: PMC9912584
